Paper: PMC11634961
Source: Rummagene, which extracts columns of genes from supplementary tables. Genes are given as human symbols even where the study used another organism, and not in the table's order.

Column: 12308_2024_Article_605.nxml-Table_1-Immunohistochemical_stains
Genes (14): CD2 CD4 CD5 CD68 CD7 CD8A CR1 CR2 FCER2 PMEL PRAME PTPRC SOX10 SPN
